Paper: PMC5728719 (part 3 of 6)
Source: Rummagene, which extracts columns of genes from supplementary tables. Genes are given as human symbols even where the study used another organism, and not in the table's order.

Column: elife-28415-fig2-data1.xlsx-11_Front_v_15_Trailer_DE_dn_txt-Name
Genes (225): ABCA13, ABHD3, ABI3BP, ACACB, ADAMTS13, ADAMTS2, AGTR2, AIF1L, AMIGO3, APBB1IP, AQP5, AR, AREG, ARID5B, ASB11, ASIC4, ATP12A, BAIAP2L2, BARX1, BCL2L15, BEST3, BPIFB3, BRDT, BRICD5, C1QTNF6, C9orf152, CACNG4, CALCA, CALD1, CALHM5, CAVIN1, CBFA2T3, CBX7, CCDC170, CD8A, CDH12, CERKL, CETP, CHGA, CHRNA10, CHRNA3, CHRNB4, CITED4, CLMP, CLVS2, CNMD, COL19A1, COL25A1, CORIN, CPEB2, CPED1, CR1L, CRP, CRYBA4, CRYBB1, CSRP2, CTTNBP2NL, CXCL8, DLX1, DND1, DSCAM, EBF3, EFHB, ELAVL2, ELAVL4, EMILIN3, ENDOD1, EPN3, FAM20A, FES, FGF16, FGF20, FGF5, FLI1, FOXN4, FOXO1, FRMPD1, FSCN2, FSTL5, GABRE, GABRR3, GADL1, GAL, GALNT9, GDF5, GFRAL, GGT7, GNA14, GNG13, GPD1, GPR20, GPR88, HCN4, HEG1, HS3ST5, HYDIN, IL2RG, INHA, ISL1, ISM1, KCNH7, KCNJ2, KCNK3, KIF19, KLHL40, LAD1, LAMB2, LCAT, LECT2, LIPI, LMOD1, LOX, LPAR3, LRRC17, LRRC52, MAB21L2, MAT1A, MEP1B, MGAT4C, MLLT11, MMD2, MYO1H, MYOM2, MYT1, NANOS1, NEFH, NEFL, NEUROD1, NEUROD4, NFAM1, NHLH1, NME1, NOL4, NRG2, NRIP3, NRN1, NYAP2, OLFML2B, OPN3, OSTN, OTX2, PALMD, PARD6A, PCARE, PCDHA11, PCP4, PENK, PJVK, PKD1L3, PLCXD1, PLEKHG5, POU4F3, PPP1R17, PPP2R2C, PRDM12, PRDM8, PRRX1, PRRX2, RAB25, RAMP2, RASAL3, RASD1, RERG, RGS3, RGSL1, RIPOR2, RSAD2, RXFP1, SACK1F, SAMSN1, SATB2, SBK1, SCN4B, SFRP5, SHOC1, SHOX2, SKAP1, SLC34A2, SLC46A3, SLC4A9, SLC6A1, SLC7A14, SLITRK6, SNAI1, SNTA1, SPHKAP, SRL, SRMS, SRRM3, SSPN, SSTR3, ST18, STARD10, STMN4, STOM, SUSD5, SYNDIG1L, SYNPO2, SYT4, TAGLN3, TBC1D8, TFPI2, TLR4, TLX2, TMEM163, TMEM45A, TNNI2, TRAPPC3L, TRIM27, TRPC7, TRPV3, TSGA10, UNC5A, USH1G, VEGFD, VIL1, VSIG4, WDFY4, WDR17, WFDC1, WFIKKN2, XRRA1, ZBTB20, ZMAT4, ZNF536

Column: elife-28415-fig2-data1.xlsx-11_Front_v_15_Trailer_DE_up_txt-Name
Genes (234): ABRA, ACP3, ACSBG1, ADAMTSL3, ADARB2, ADCY1, ADGRD2, ADORA2A, AGMO, AGR2, ANGPTL4, ANKFN1, ANKRD13B, APOH, AQP12A, ARHGAP20, ARHGAP45, ARMC3, ATP1B4, BCAS1, BCL2L14, BMP4, C1QTNF12, C1S, CAP2, CAPN3, CAPN8, CAPSL, CCDC198, CCNA1, CD101, CD40, CD83, CD93, CDH13, CDH20, CDH8, CDHR3, CELSR2, CERS1, CFAP73, CFAP77, CHAT, CHODL, CHRNA9, CIMIP5, CLBA1, CLVS1, CNGA2, CNGB1, CNIH3, CNKSR3, CRB2, CRYGN, CTNNA3, CTSZ, CUEDC1, CUTA, CWH43, CX3CL1, CXCR4, CYP17A1, DAW1, DNAH5, DOCK3, DRAXIN, DRP2, EDN1, EFCC1, EGR1, EN1, ERICH3, FAM13A, FAM13C, FAM181A, FFAR4, FGF7, FGF8, FLT1, FOXG1, FYB2, FZD10, FZD8, GATA5, GATA6, GC, GFRA3, GJB1, GJD4, GLDN, GLIS1, GPR151, GRIN2A, GRM3, GRM5, HAL, HAPLN2, HBE1, HBG1, HEBP2, HIVEP2, HOXA1, HOXA3, HOXB1, HSD17B2, HTR2C, HTR7, IFI30, IFITM3, IL13RA2, IPCEF1, IRF1, JAM2, KCNIP1, KCNS1, KIAA0040, KIAA1671, LAMA5, LGALS2, LIX1, LOXL4, LRAT, LRFN2, LRIG1, LRRC46, MARVELD3, MC1R, MEOX2, MGP, MISP, MLPH, MSS51, MSX1, MTTP, MUC5AC, MUC5B, MUC6, MYO5C, MYO7A, NAALAD2, NANOG, NGEF, NKAIN1, NKX2-5, NKX2-6, NOG, NPBWR2, NPHS2, NR3C1, NXNL1, OLIG3, OVCH2, P2RY4, PAX3, PDGFRB, PDLIM1, PERM1, PIK3R6, PLA1A, PLEK2, PLEKHN1, PLXNA4, PPDPFL, PPFIA2, PPTC7, PRKAA2, PRKCH, PROCA1, PSTPIP2, PTN, PTPN6, PYROXD2, RAD9B, RASD2, RASGRP1, REEP6, RFX4, RGS7, RHOV, RIBC2, RIPPLY3, RNF212, RNF213, RPE65, SALL1, SCARF1, SCTR, SERPINF2, SHISAL1, SIGIRR, SLC14A2, SLC22A16, SLC39A12, SLC39A14, SLC4A5, SLC5A1, SLC5A12, SLC6A11, SLCO2A1, SLCO2B1, SMPD3, SOD3, SOST, SOX8, SSTR1, SULT1C4, SYCP1, TAL2, TDRD5, TEK, TFAP2B, TFCP2L1, TG, TMEM156, TMEM196, TMEM268, TMEM82, TNN, TPBGL, TRABD2A, TRMT9B, TRPV2, TSHZ2, TSPAN10, TXK, UBXN11, UNC45B, VGLL2, VIP, VPS9D1, WDR72, XK, ZIC3, ZPLD1

Column: elife-28415-fig2-data1.xlsx-13_Front_v_13_Leader_DE_dn_txt-Name
Genes (55): AGBL1, AMPH, ANKRD33B, ATP7B, BAIAP2L2, BBOF1, BCO2, BPIFB3, CASQ2, CCDC170, CFAP70, CHMP4C, CHRDL2, COL7A1, CPEB4, CWH43, ELF3, ENTPD3, ERBB4, FAM81A, FMOD, HBZ, HTRA3, IGSF1, IL16, IL20RA, KCNA5, KCND2, KERA, KIT, MATN1, MDGA2, MGP, NR4A2, NR5A1, OBSCN, PHC3, PKDREJ, PKP1, PPDPFL, PPP1R1C, PSD2, RRAD, RUSC2, SCGN, SLC26A4, SLCO4A1, SLITRK5, SUSD3, SYT8, TAFA1, TMEM255B, TRPV4, WSCD2, ZBBX

Column: elife-28415-fig2-data1.xlsx-13_Front_v_13_Leader_DE_up_txt-Name
Genes (107): ABHD8, ACTA1, ACVRL1, ADAMTS2, ADAP2, ADGRL4, AIFM3, ARHGAP20, ARHGAP25, ARMC2, ART4, BAMBI, BEST3, CA2, CD109, CDH5, CFAP58, CLCN1, CNIH3, COL15A1, COL6A2, CORO2A, CRB2, CYP11A1, DLL4, DMRT1, DNAI7, ESR2, EVA1A, F2RL2, FAM20A, FES, FLT1, FOXN1, GABRB3, GABRG3, GALNT9, GPC3, GPR146, GYS2, HHEX, HNF4G, HPSE, HS3ST2, IL22RA1, KCNC2, KLHL32, KLHL6, LAMA3, LIX1, LRRC7, MAP3K7CL, MAP3K9, MB, MECOM, MGAT4C, MOV10, MYOD1, MYOM3, NEB, NFE2L1, NSUN7, ODF2L, OPRL1, OVOL2, PLA1A, PLVAP, PPP1R9A, QRFPR, RAB38, RAC2, RBPMS2, RDH10, RFX4, RNF19B, RNF213, RNF44, SCARF1, SGIP1, SH2D4A, SH3TC1, SLAIN1, SLC18A2, SLC24A2, SLC28A3, SLCO3A1, SMYD1, SNTG2, SPTBN5, SULT1C4, SYCP2, SYK, SYNDIG1L, SYT14, TAGLN, TEK, TMEM117, TMEM196, TMPRSS11D, TRPM6, TTLL2, TTN, UNC93A, UPB1, VIP, VNN1, WNT2B

Column: elife-28415-fig2-data1.xlsx-13_Front_v_13_Trailer_DE_dn_txt-Name
Genes (119): ABI3BP, ACACB, ADARB2, ADGB, ADRA2A, ALOX5AP, AMIGO3, AMPH, ASS1, ATP6V1G3, BBOF1, BCL11A, BCO2, BMP3, BPIFB3, BRDT, C1S, C3orf52, CASQ2, CCDC170, CFAP65, CFAP70, CHMP4C, CHRNA10, CHRNA3, CLEC19A, COL7A1, CPA6, CRHR1, DMBX1, DMRT3, DOCK8, DVL1, ELF3, ENO2, FAH, FAM3B, FGL1, FMOD, FYB2, GABRE, GDF10, GPM6A, GPR139, GRB7, GRM1, GSG1L, HABP2, HBZ, HNF1A, HOXD3, HS3ST6, HYDIN, IL13RA2, IL20RA, KCNF1, KIT, KLHDC7A, KLHL1, MAMDC2, MAP3K15, MAPK8IP1, MARVELD3, MATN1, MDGA2, MEGF10, MFAP3L, MGP, MLC1, MOXD1, MYO1H, NEUROD1, NFATC2, NMUR1, NRAP, NTRK2, NYX, PLP1, PLS1, PPDPFL, PPP1R1C, PPP2R2C, PRDM12, PSCA, PSD2, PTPN6, PTPRQ, RASGEF1C, RPRML, RSAD2, RUSC2, SCUBE2, SEZ6L, SHISA3, SHOC1, SLC16A8, SLC26A4, SLC30A10, SLC6A11, SLCO4A1, SNAP91, SSTR2, STAP1, SUSD3, SYT6, SYT8, SYTL3, TAGLN3, TAL2, TRPC7, TRPV4, UBXN11, VIL1, WNT7B, WSCD2, XK, ZBBX, ZBTB20, ZIC1

Column: elife-28415-fig2-data1.xlsx-13_Front_v_13_Trailer_DE_up_txt-Name
Genes (249): ABCA13, ABHD3, ACTA1, ACTG2, ADAMTS13, ADAMTS3, ADIPOQ, AIFM3, ALPK2, ANTXR1, ANXA1, APOLD1, ARHGAP20, ARHGEF33, ARR3, ASB14, ATP12A, BAMBI, BEST3, C1QTNF6, C21orf58, C7, CA14, CA2, CA7, CACNA1C, CALD1, CALHM2, CAPN6, CARD11, CBLN2, CCDC33, CCM2L, CD99, CDH5, CDHR4, CEMIP, CHRDL1, CHRNA6, CLDN20, CLIC6, CLUL1, CNGA1, COL15A1, COL17A1, COL19A1, COL3A1, COMP, CPEB2, CPXM2, CRB2, CSMD3, CSPG4, CTTNBP2NL, CYP11A1, DAZL, DENND2D, DES, DIPK2B, DLL4, DLX1, DLX6, DNAH9, DNAJC6, DNASE1L3, DOK2, EDN1, EPHA6, ESM1, F2RL2, FAM162B, FAM20A, FAM43A, FBLN5, FES, FGF1, FHL1, FHL5, FLT1, FOS, FRMPD1, GATA5, GLDN, GPC3, GPR12, GPR143, GPR146, GREM1, GRIN2C, GTF2A1L, GYS2, GZMA, HAND1, HAP1, HCK, HCN4, HEG1, HHATL, HHEX, HK3, HLX, HNF4G, HSPB1, HTR1F, HTR2C, HTR7, IL1RAPL1, IL22RA1, IL34, JADE2, KAZALD1, KCNE4, KCNIP2, KDR, KIF3C, KLF2, KLHL30, KLHL4, KLHL6, LAT2, LMO2, LMTK1, LNP1, LRATD2, LRRC3B, LRRK1, LRTM1, LUM, MAEL, MAP3K7CL, MAP3K8, MBL2, MECOM, MISP, MLANA, MMP11, MMRN2, MOB3C, MOV10, MTSS2, MUSTN1, MYCT1, MYH13, MYOD1, MYOM3, MYT1, NCF2, NCOA2, NIM1K, NKX2-6, NPY5R, NRG2, NT5M, NTN4, NTRK1, ODF1, OPRL1, PCARE, PDGFB, PDIA2, PDZD2, PDZD7, PLA1A, PLCB2, PLCD4, PLVAP, PMEPA1, PNPLA2, POPDC2, PRDM6, PROK2, PXDNL, PYROXD2, RAC2, RAG2, RAMP2, RASGRP3, RBPMS2, RELL2, RERG, RGS7, RHOC, RPS6KA2, RXFP1, SCML4, SEC16B, SFRP5, SH3TC1, SHISAL1, SLC17A8, SLC18A2, SLC28A3, SLC35D3, SLC6A7, SLCO3A1, SMAD6, SMPX, SMYD1, SNTG2, SOX18, SPHKAP, SRMS, SSC4D, STK32B, STMN4, SULT1C4, SYNPO2L, SYT13, TACSTD2, TAGLN, TBX20, TBXA2R, TEK, TEKT5, TESC, TFPI2, TGFB3, TIE1, TIMP3, TLX1, TMEM8B, TMPRSS11D, TNFRSF1B, TNFRSF8, TNN, TNNI3K, TNR, TOPAZ1, TRIM27, TRIM55, TRPC6, TRPM2, TRPV3, TSPAN1, TTN, UNC5B, USH1G, VGLL1, VGLL3, VIP, VIT, VSIG4, VSX1, VWA1, VWA3B, XIRP1, YJEFN3, ZAP70, ZNF536

Column: elife-28415-fig2-data1.xlsx-13_Front_v_15_Front_DE_dn_txt-Name
Genes (126): ABCA4, ABCA7, ABCC2, ACSL5, ACTC1, ADCY8, ADGB, AGBL1, AGXT, AKAP14, AMPH, ANGPT2, ANKRD33B, APOBEC2, ASB15, ASB2, ATP6V1G3, BARX1, BCL11A, BCO2, CAPN14, CAPN8, CARMIL3, CASQ2, CASR, CCDC198, CCNA1, CHMP4C, COL7A1, CPEB4, CYP26A1, DCAKD, DCHS1, DDC, DNAH1, DSCAM, ENO2, ENTPD3, EPN3, ERBB4, FAM81A, FBLN7, FEV, FGG, FGL1, FMOD, FOXE3, GRB7, GSC, HBZ, HNF1A, HSPB7, HTRA3, IGSF5, IL13RA2, KCNA5, KCND2, KLHDC7A, KLHL31, KYNU, LMOD2, MAB21L1, MAB21L4, MALRD1, MARCO, MDGA2, MEIG1, MGP, MIS18BP1, MMRN1, MSX1, MYBPC3, MYH14, MYL2, MYO15A, MYO18A, MYO3B, NEDD9, NKX2-8, NME1, NR4A3, NXNL1, OBSCN, OR5AS1, OSGIN1, OTC, OTOP1, PHC3, PKIB, PODXL2, POU1F1, POU2F3, PPDPFL, PROC, RAD21L1, RBP7, RNF212, RRAD, RUSC2, SCUBE2, SDCBP2, SHISA3, SLC45A3, SLC46A1, SNAP91, SPNS3, SRL, SSTR2, STEAP3, SYT8, SYTL3, TACR3, TECRL, TEX55, TMEM255B, TMPRSS4, TNNC1, TRPC5, TRPM8, UBXN11, UTS2R, VIL1, VWF, XK, ZBTB20, ZNF488

Column: elife-28415-fig2-data1.xlsx-13_Front_v_15_Front_DE_up_txt-Name
Genes (166): ACAN, ADAMTS2, ADAMTSL1, ADGRB2, ADGRD2, AGR3, ANKRD22, ANOS1, AR, ARHGEF33, ATP1B4, BMP4, BNC1, CAPSL, CBLN4, CDH10, CHRNA1, CHRNA6, CNGB1, CNIH3, CNTF, COL15A1, COL9A1, CRACDL, CRNN, CSMD3, CTSZ, CYP11A1, CYSLTR1, DAGLA, DAZL, DGKI, DLK1, DOCK3, DRAXIN, DSCAML1, EPHA6, ESM1, F2RL2, FOXN1, FRMPD1, FRMPD3, GAB3, GABRB3, GALNT17, GAP43, GCNT4, GFRA2, GPR157, GRB14, GREM2, GRID2, GRM3, GRM4, GYS2, HAO1, HAPLN2, HBG1, HNF4G, IFI30, IGFBP1, IGSF9, IL1RAPL1, IL22RA1, INSC, ITPR3, KATNAL2, KCNE4, KCNQ4, KIAA1755, KIF3C, KLF9, KLHL30, LAMA3, LMTK1, LRIG1, LRRN2, LTK, MAP3K7CL, MAPK10, MB, MBL2, MGAT5B, MID2, MOB3C, MSLN, MUSTN1, MYH13, MYH7, MYO7A, NEB, NFASC, NRXN3, NSUN7, NT5C1A, NTN3, NTRK1, OPRD1, OPRL1, OSR1, OTOR, P2RY2, PARP9, PCARE, PCSK1, PTH, QRFPR, RAB44, RAI1, RAMP3, RANBP3L, RAP2A, REEP6, RGS1, RIN3, RNF213, RORB, RSPO3, RUNDC3A, SACK1B, SCARF1, SEC16B, SELP, SEMA6B, SFRP5, SGIP1, SHC4, SLC12A1, SLC12A3, SLC16A2, SLC1A3, SLC22A16, SLC24A2, SLC25A40, SLC28A3, SLC7A14, SMPD3, SOX10, SPTLC3, SRMS, SSC4D, STAC, STK32C, STMN4, SULT1C4, SYNDIG1L, SYT12, SYT16, TACSTD2, TAFA5, TAGLN2, TEK, TEKT5, TENT5D, TMEM132B, TNC, TNFRSF8, TRPM1, TRPV3, USH1G, VIP, VNN1, VSIR, VSX2, VWA1, ZNF703

Column: elife-28415-fig2-data1.xlsx-13_Front_v_15_Leader_DE_dn_txt-Name
Genes (113): ACSL5, ADCY7, ADGB, ADRA1B, AGT, AK9, AKAP14, AMIGO3, AMPH, ANKFN1, ATP7B, B3GNT4, BCO2, BLK, BPIFB3, CALHM5, CASQ2, CAV1, CCNA1, CDH12, CEP126, CFAP70, CHMP4C, CLPB, CNTN1, CRYBA4, CYTH4, DOCK8, DSCAM, ENO2, ENTPD3, ERBB4, FAH, FAM3B, FAM3D, FAM81A, FBLN7, FGF8, FGL1, FMOD, GABRA4, GPM6A, GPR139, GRB7, GRIN2B, GSC, HPX, HRH3, IL20RA, KCNF1, KERA, KIF6, KIT, KLHDC7A, LRRC17, LRRC52, LRRN3, MARVELD3, MDGA2, MFAP3L, MKX, MMRN1, MYO3B, NEUROD1, NFATC2, NKX2-8, NME1, NMUR1, NOL4, NTN1, NYAP2, PHC3, PLS1, PPM1J, PPP2R2C, PRDM12, PRKAA2, PSD2, PTX3, RAD21L1, RBM44, RGS8, RHBDL1, RUSC2, SACK1F, SAMSN1, SCGN, SDHC, SHH, SLC12A5, SLCO4A1, SNAP91, SNCA, SSTR2, SSTR3, ST18, STEAP3, SUSD3, SYNDIG1, SYT4, SYT8, SYTL3, TAGLN3, TAT, TG, TLX2, TMEM255B, TOGARAM2, WDR17, WSCD2, XK, ZBTB20, ZPLD1

Column: elife-28415-fig2-data1.xlsx-13_Front_v_15_Leader_DE_up_txt-Name
Genes (159): ACOX3, ACTA1, ACVRL1, ADAM8, ADAMTS2, ADAMTS7, ADCY8, ADGRD2, AIFM3, ANKEF1, ANKRD60, ANOS1, ARHGAP25, ARMC3, ASTN1, ATP2B2, BEST3, C1orf116, CACNG1, CARD11, CATSPERE, CCM2L, CDH10, CDH5, CDH7, CERS3, CFAP184, CHRNA6, CLIC6, CNIH3, COL9A1, CORO7, CRB1, CSGALNACT1, CSMD1, CSMD3, CTSZ, CYP11A1, CYP17A1, DNASE1L3, DSCAML1, EDNRB, EPHA6, F2RL2, FAM110D, FAM162B, FES, FLT4, FRMPD1, FRS3, GAB3, GAD2, GAL3ST1, GATAD2B, GOLPH3L, GPRIN3, GRIN3A, GTF2A1L, GYS2, HAPLN2, HIVEP2, HNF4G, HOXB1, HPSE, IFI30, IFIH1, INSYN1, IQSEC3, ITGA2, KCNJ15, KCNJ8, KIAA0513, KLHL4, KLHL6, LGALS2, LGR6, LINGO2, LMX1A, LRIG1, LRRC4C, LRRC56, MAL, MAP3K19, MATN3, MBP, MCMDC2, MCTP2, MGAT4C, MROH1, MSLN, MSS51, MUC5B, MUSTN1, MYH13, MYLK2, MYO7A, NAALAD2, NAV3, NDP, NEU4, NINJ2, NKAIN1, NPY5R, NT5C1A, NTRK1, OPRL1, OSR1, OTOGL, PAQR7, PCGF5, PGAP3, PIK3AP1, PPEF1, PPM1L, RAB11FIP5, RAC2, RANBP3L, RDH8, RGS1, RIPK4, RNF213, SCIN, SCTR, SEMA7A, SH3TC2, SLC15A2, SLC18A2, SLC28A3, SLC4A11, SLC4A4, SLC7A14, SMPD3, SNAP25, SNX18, SPHKAP, SRGN, STMN4, SULT1C4, TAFA5, TAGLN, TAGLN2, TBX20, TEK, TEKT5, THSD1, TIE1, TMEM116, TNFRSF4, TOPAZ1, TRIM27, TRPC3, TTLL2, UNC5D, UNC93A, USP13, VIP, VNN1, VSIR, ZP3

Column: elife-28415-fig2-data1.xlsx-13_Front_v_15_Trailer_DE_dn_txt-Name
Genes (221): ABI3BP, ACACB, ADAM19, ADCY7, ADGB, ADGRG6, AGBL1, AGR3, AGT, AGXT, AKAP14, ALLC, AMIGO3, AMPH, ANKRD33B, AOAH, ASB2, ASS1, ATP10B, ATP6V1G3, ATP7B, BAIAP2L2, BCO2, BPIFB3, BRDT, BRINP3, CA12, CA13, CA7, CACNG4, CALB1, CALCA, CALHM5, CAPN9, CASQ2, CAV3, CCDC170, CCDC60, CDH12, CDH7, CEP126, CERKL, CHGA, CHMP4C, CHRNA10, CHRNA3, CHRNB4, CITED4, CLEC19A, CNTN1, COL7A1, CORIN, CPEB4, CREB3L3, CRHR1, CRYBA4, CRYBB1, CYP26A1, DOCK8, DRD3, DVL1, ECEL1, EFHB, ELAVL2, ELAVL4, ELF3, EMILIN3, ENO2, ENTPD3, EPHA4, EPN3, FAH, FAM3B, FAM81A, FBXL13, FGF16, FGF20, FGL1, FHAD1, FMO3, FOXD1, GABRR2, GABRR3, GADL1, GALNT9, GDF10, GDF5, GFRAL, GNA14, GNG13, GOLGA7B, GPM6A, GPR139, GPR20, GPR37L1, GRB7, HBZ, HCN2, HMX1, HMX2, HS3ST5, HTRA3, IL20RA, KCNK3, KERA, KIF19, KIT, KLHL40, LMX1A, LPAR3, LRRC17, LRRN3, MAB21L4, MAMDC2, MAP1A, MAPK8IP1, MATN1, MC5R, MDGA2, MEGF10, MEP1B, MLC1, MMD2, MOXD1, MYO1H, MYO3B, MYT1, NALF2, NECAB1, NEFH, NEFL, NEFM, NEUROD1, NEUROD4, NFATC2, NHLH1, NME1, NMUR1, NOL4, NOS1, NR2E3, NRIP3, NTSR1, NYAP2, OPTC, PADI1, PADI3, PHC3, PIGR, PKD1L3, PKDCC, PKIB, PLCXD1, PLP1, PODXL2, POU4F3, PPFIA4, PPM1J, PPP1R17, PPP1R1C, PPP2R2C, PRDM12, PSCA, PSD2, PTPRR, PTX3, RAX2, RBBP8, RGSL1, RPH3A, RRAD, RSAD2, RTN1, RUSC2, SAMSN1, SBK1, SCG3, SCUBE2, SEZ6L, SHISA3, SHOC1, SHOX2, SLC26A4, SLCO4A1, SNAP91, SNCA, SOX10, SPIRE2, SRL, SRRM3, SSTR2, SSTR3, ST18, STMN2, SYT10, SYT4, SYT6, SYT8, TAFA1, TAGLN3, TLR4, TLX2, TMEM132E, TMSB10, TNNT3, TOGARAM2, TRAPPC3L, TRPC7, TRPM8, TSGA10, VIL1, WDFY4, WDR17, WEE2, WFIKKN2, WNT7B, WSCD2, ZBBX, ZBTB20, ZMAT4, ZNF488

Column: elife-28415-fig2-data1.xlsx-13_Front_v_15_Trailer_DE_up_txt-Name
Genes (285): ABCA1, ACSBG2, ACTA1, ADAMTSL3, ADAP2, ADCY1, ADGRD2, ADGRL4, ADIPOQ, ADORA2A, AGR2, AKR1D1, ANGPTL4, ANKRD13B, ANO4, AOC1, AQP1, ARHGAP20, ARHGAP25, ARHGEF33, ARMC3, ARR3, AS3MT, ATP1B4, ATP2B2, ATP9A, BMP4, BNC1, C1QTNF12, CAPSL, CARD11, CCM2L, CD101, CD34, CD40, CD93, CDH13, CDH5, CDH8, CFAP100, CFAP73, CH25H, CHAT, CHRDL1, CHRNA6, CLBA1, CNGB1, CNIH3, CNTF, COLEC11, COMP, CPLX1, CRB2, CSMD3, CSRP1, CTNNA3, CTSZ, CUEDC1, CX3CL1, CYP11A1, CYP17A1, DENND2D, DES, DGKI, DIPK2B, DLK1, DLL4, DNAH5, DNASE1L3, DOCK3, DRD5, DSCAML1, EDN1, EFHC2, EGFL7, EGR1, ELN, EN1, ERICH3, ESM1, ESR2, F2RL2, FAM110D, FBLN5, FGFRL1, FLT1, FLT4, FOS, FRMPD3, GAB3, GAD2, GASK1B, GATA5, GATA6, GGT5, GJD4, GLDN, GPR82, GRIN2A, GYPC, HAND1, HAO1, HAP1, HAPLN2, HEBP2, HHEX, HLX, HNF4G, HOXA3, HRH2, HSD17B2, HSPB1, IFI30, IGFBP1, IKBKE, IL18, IMPG2, IPCEF1, IQGAP2, IRF1, KAZALD1, KCNC1, KCNE4, KCNIP1, KCNQ4, KDR, KIAA0040, KIAA1671, KIF3C, KLHL30, KLHL4, KLHL6, KRT78, LAMTOR1, LDB3, LGALS2, LHX2, LIX1, LMO2, LMO7, LOXL4, LRFN2, LRIG1, LRRC56, LRTM1, LUZP2, LY86, MAL, MAOA, MAP3K7CL, MASP2, MBL2, MISP, MMP9, MMRN2, MOV10, MSS51, MUC5B, MUSTN1, MYCT1, MYH13, MYH7, MYO5C, MYO7A, MYOCD, NFIB, NKX2-5, NKX2-6, NOG, NQO2, NR3C1, NTN4, NXPH2, OSR1, P2RY4, PAX1, PCDH15, PDGFRB, PDLIM1, PDZRN3, PERM1, PIEZO1, PIK3C2G, PIK3R6, PLA1A, PLEK2, PLEKHH3, PLEKHN1, PLVAP, PPARGC1A, PPFIA2, PPP1R36, PRDM6, PRKCA, PRKCH, PROCA1, PROK1, PROKR2, PROZ, PSTPIP2, QRFPR, RAB44, RAC2, RAD9B, RANBP3L, RASGRP1, RASGRP3, RBM46, RBPMS2, RCSD1, RFX4, RIPPLY3, RNF144B, RNF213, ROBO3, RPE65, RSPH9, RUNX2, S100A11, SCARF1, SCML4, SCTR, SH3TC1, SHISAL1, SIGIRR, SLC18A2, SLC1A6, SLC22A16, SLC28A3, SLC35D3, SLC39A14, SLC6A7, SLCO2B1, SMAD6, SNTG2, SNX21, SOD3, SORBS1, SOST, SPINK5, SPINK7, SPRY2, SPTBN5, STAB2, STC1, STEAP4, STK10, SULT1C4, SYNPO2L, TACSTD2, TAGLN, TAGLN2, TBX20, TEK, TEKT5, TET3, TGM2, TMEM196, TMEM268, TNFRSF8, TNN, TNR, TOPAZ1, TPBGL, TRIB1, TRIM55, TRMT9B, TRPM1, TSHZ2, TTLL2, TUBB6, UNC13D, UNC93A, UPB1, VGLL1, VGLL2, VIP, VIT, VNN1, VOPP1, VPS9D1, WIPF3, WNT5B, XIRP1, XPNPEP2

Column: elife-28415-fig2-data1.xlsx-13_Leader_v_13_Trailer_DE_dn-Name
Genes (47): ABI3BP, ALOX5AP, AMIGO3, ART4, CALCA, CARMIL2, CLCN1, COL21A1, COLQ, CRHR1, DNAI7, ESR2, EVA1A, FAH, GALNT9, GDF10, HOXD3, HPSE, IL13RA2, KLHDC7A, KLHL32, LAMA3, MAMDC2, MLC1, MUC6, MYO1H, NEB, NEUROD1, NHLH1, NOX3, ODF2L, PPP1R9A, PTN, PTPRQ, RFX4, SCUBE2, SEZ6L, SLC6A11, SSTR2, STMN2, SYBU, SYNDIG1L, TAGLN3, TMEM132B, TRPM6, UGT8, WNT7B

Column: elife-28415-fig2-data1.xlsx-13_Leader_v_13_Trailer_DE_up-Name
Genes (53): ALPK2, ANKDD1B, ASB14, BAIAP2L2, BCAS1, BPIFB3, CCDC198, CEMIP, CHRDL1, CHRDL2, COMP, CSMD3, CWH43, DNAH9, DRC11, EOMES, EPN3, FGF1, FHAD1, GABRR3, GLIS1, GTF2A1L, HEG1, IGSF1, IL16, ITIH2, KCNA5, KCNIP2, KCNS1, LMTK1, LRTM1, MECOM, MEP1B, MKX, MOB3C, OBSCN, OR11A1, PHC3, PKDREJ, PKP1, PNPLA2, POPDC2, PYROXD2, RRAD, SKAP1, SPIRE2, SRMS, TIE1, TMEM8B, TNFRSF1B, TNR, TSPAN1, ZNF536

Column: elife-28415-fig2-data1.xlsx-13_Leader_v_15_Leader_DE_dn_txt-Name
Genes (128): ABCA13, ABHD8, ADAP2, ADGB, ADGRB3, ADRA1B, AK7, AK9, AKAP14, AMIGO3, ANKFN1, ARHGEF5, ARMC2, ART4, BAMBI, BLK, C21orf58, CA2, CACNA1E, CACNB2, CALD1, CAV1, CCNA1, CEBPB, CFAP58, CLCN1, COL21A1, CORO2A, CPED1, CRYBA4, CYTH4, DLG2, DNAI4, DOK2, DSCAM, EVA1A, F13A1, F7, FAH, FAM3B, FAM3D, FBLN5, FHL5, GABRA4, GABRB3, GABRG3, GABRP, GALNT9, GAREM2, GPC3, GPR146, GRIN2B, GRM3, GSC, GSC2, HGD, HHEX, HNMT, HRH3, IL22RA1, ITGB5, KCNC2, KLHDC7A, KLHL32, MARVELD3, MAT1A, MB, MBOAT1, ME1, MECOM, MOV10, MYOM3, MYT1, NEB, NEFM, NEUROD1, NHLH1, NKX2-8, NME1, NOL4, NRG2, NTN1, NYAP2, ODF2L, PDGFB, PDLIM3, PPM1J, PPP1R9A, RAB38, RAX, RBM44, RDH10, RFX4, SACK1F, SAMSN1, SHH, SLC22A16, SLC24A2, SLC35F4, SLC46A3, SLC6A2, SNAP91, SPEF2, SPTBN5, SSTR2, ST18, STMN2, SYNDIG1, SYNDIG1L, SYT14, SYT4, TAGLN3, THY1, TMEM132B, TMEM163, TMEM196, TMPRSS11D, TOGARAM2, TRPM6, TRPV2, UNC5A, UPB1, VCAM1, VIT, VWA3B, WDR17, XK, ZAP70

Column: elife-28415-fig2-data1.xlsx-13_Leader_v_15_Leader_DE_up_txt-Name
Genes (118): ADAM8, ADAMTS7, ADCY8, ADGRD2, ALPK1, ANKEF1, ANKRD33B, ARMC3, ARX, ASTN1, BAIAP2L2, BCAS1, C1S, C1orf116, C20orf96, C6orf163, CABCOCO1, CATSPERE, CCDC170, CDH7, CLIC6, COL7A1, COL9A3, CRNN, CRYBA2, CSGALNACT1, CSMD1, CSMD3, CWH43, DLGAP2, DRC11, EPHX4, ERP27, FBXO16, FRS3, FSTL5, GAB3, GAL3ST1, GLIS1, GOLPH3L, GPRIN3, GRIA3, GRPR, GTF2A1L, HAPLN2, HBZ, HIVEP2, HNF1B, IFIH1, IFITM3, IGSF1, IL16, IQSEC3, ITGA2, ITGBL1, ITIH5, JAKMIP1, KCNJ15, KCNJ8, KIAA0513, KNDC1, LAMTOR1, LGR6, LMX1A, MAP3K19, MATN3, MBP, MCMDC2, MGP, MMP17, MYL4, MYRIP, NAALAD2, NEU4, NINJ2, NKAIN1, NOG, NR4A2, NR5A1, NTRK1, OSR1, OTOGL, PADI1, PAQR7, PCGF5, PDE6H, PIK3AP1, PKDREJ, PKP1, PLP1, PNPLA2, PPDPFL, PPM1L, RAP1GAP2, RBPJL, RDH8, REEP6, RGS1, RHOBTB3, RIPK4, SACK1A, SCIN, SKAP1, SLC4A4, SMPD3, SNX18, SOX10, STK32A, TDRD6, TFAP2B, TIE1, TMEM116, TRIM27, TRPM3, UNC5D, USF1, USP13, VWC2

Column: elife-28415-fig2-data1.xlsx-13_Leader_v_15_Trailer_DE_dn-Name
Genes (180): ABI3BP, ABLIM2, ADGRB3, AGT, AIFM3, AK7, AKAP14, AKAP6, AMIGO3, AOAH, ARMC2, ART4, ASB2, BEGAIN, BEST3, BRDT, BRICD5, CA12, CA13, CACNA1E, CACNB2, CACNG4, CALB1, CALCA, CARMIL2, CASZ1, CCDC60, CD109, CDH10, CFAP58, CHGA, CHRNA10, CHRNA3, CHRNB4, CITED4, CLCN1, CNRIP1, COL15A1, COL21A1, COL6A2, COLQ, CORO2A, CRHR1, CRYBA4, CRYBB1, DLG2, DMRT1, DNAI4, DPEP1, EFHB, ELAVL4, EVA1A, FAH, FAM20A, FAM3B, FGF16, FMO3, GABRB3, GABRG3, GADL1, GALNT9, GDF10, GFRAL, GLRB, GNG13, GPC3, GPD1, GPR20, HCN2, HMX1, HMX2, HORMAD2, HPSE, HS3ST5, IRX1, ISM1, KCNC2, KCNK2, KCNQ3, KIAA0408, KLC1, KLHL32, LAMA2, LAMB2, LMX1A, LOX, LPAR3, LRRC17, MAMDC2, MAP1A, MAP1B, MAP3K9, MAT1A, MBOAT1, MMD2, MYOD1, MYOM2, MYOM3, MYT1, NEB, NECAB1, NEFL, NEFM, NEUROD1, NEUROD4, NHLH1, NKD1, NOL4, NOS1, NOX3, NRG1, NRIP3, NTN3, NYAP2, ODF2L, OVOL2, PADI3, PDZRN4, PGR, PJVK, PKIB, PLCXD1, PLEKHG5, POU4F3, PPFIA4, PPP1R17, PPP1R9A, PRDM12, PRDM8, PROX1, PTPRT, RAB38, RASD1, RBBP8, RDH10, RFX8, RNF19B, RYR2, SCUBE2, SEZ6L, SGIP1, SGPP2, SHOC1, SHOX2, SLAIN1, SLC22A7, SLC46A3, SLC60A1, SNAP91, SRRM3, SSTR2, SSTR3, ST18, STMN2, SYCP2, SYNDIG1L, SYNPO2, SYT14, SYT4, SYT7, TAGLN3, TLR4, TMEM132B, TMEM132E, TMEM163, TNFRSF13B, TNNI2, TNNT3, TOGARAM2, TRAPPC3L, TRPC7, TRPM6, TSGA10, TTN, UGT8, UNC5A, WDFY4, WDR17, WFIKKN2, WNT7B

Column: elife-28415-fig2-data1.xlsx-13_Leader_v_15_Trailer_DE_up-Name
Genes (109): ABCG4, ACSBG1, ADAMTSL3, ADGRD2, ADGRG4, AGR2, AKR1D1, ANGPTL4, ARMC3, BCAS1, C1QTNF12, C1S, C2, CAPSL, CCDC198, CD101, CD93, CDH13, CFAP161, CH25H, CHAT, CHRDL1, CHRDL2, CLBA1, CNGB1, CNTF, COLEC11, COMP, CPLX1, CSMD3, CTNNA3, CWH43, CX3CL1, DAW1, DNAH5, DOCK3, DRD5, DRP2, EDN1, EGR1, ERICH3, ERP27, FBXW4, FGF8, FMOD, GAB3, GATA5, GHRH, GLIS1, GYPC, HAO1, HAPLN2, HLX, HNF1B, HTR4, IFI30, IFITM3, IGSF1, IL16, IRF1, KCNA5, KCNC1, KCNIP1, KIAA0040, LAMTOR1, LRFN2, MGP, MKX, MMP9, MYH7, MYO5C, NGEF, NKX2-5, NKX2-6, NOG, NR3C1, NR5A1, OR11A1, OSR1, PAX1, PERM1, PIK3R6, PKP1, PLEKHN1, PPDPFL, PRDM6, PRKCH, PROZ, PYROXD2, RAD9B, RCSD1, REEP6, RIPPLY2, RPE65, SLC5A1, SLC6A7, SLCO2B1, SOD3, SOST, SPINK5, SPRY2, TEKT5, TGM2, TMEM268, TNR, TPBGL, TRABD2A, TRMT9B, VGLL2

Column: elife-28415-fig2-data1.xlsx-13_Trailer_v_15_Trailer_DE_dn-Name
Genes (177): ABCA13, ADAMTS13, ADGRB3, AGBL2, AGT, AICDA, AIFM3, AKAP14, ALPK2, ANKRD42, ASB14, ASB2, ATP12A, BAIAP2L2, BEGAIN, BEST3, BPIFB3, BRINP2, BRINP3, C1QTNF6, C21orf58, C9orf152, CA13, CA7, CACNA2D4, CAV3, CCDC60, CCNI, CDH22, CEMIP, CETP, CHRNB4, CLTRN, COL17A1, CORIN, CORO2A, CPEB2, CREB3L3, CRYBA4, CRYBB1, CTTNBP2NL, DAZL, DLX1, DMGDH, DNAH9, DNAJC6, DRD3, EFHB, ELAVL4, EPN3, F7, FAM162B, FBXO40, FCER2, FGF1, FGF16, FHAD1, FMNL1, FMO3, FRMPD1, FSD2, GABRR2, GABRR3, GADL1, GALNT9, GDF5, GFRAL, GNG13, GOLGA7B, GPC3, GPD1, GPR119, GPR12, GPR158, GPR20, HCK, HCN2, HEG1, HHATL, HMX1, HRH3, HS3ST5, IL1RAPL1, ITIH2, KCNH7, KLHL40, LAMB2, LOX, LPAR3, LRFN5, LRRC17, MAEL, MAT1A, MECOM, MEP1B, MLANA, MLLT11, MOB3C, MYOD1, MYOM3, MYT1, NEFH, NEFM, NOL4, NOS1, NR2E3, NRG1, NRG2, NRIP3, NYAP2, OPRL1, PADI3, PCARE, PHC3, PIGR, PJVK, PKD1L3, PLCD4, PLCXD1, PLEKHG5, PNPLA2, POPDC2, POU4F3, PPFIA4, PPP1R1C, PPP2R2C, PROK2, PTPRR, PXDNL, RAG2, RELL2, RERG, RGS3, RGSL1, RRAD, RXFP1, RYR2, SFRP5, SHOX2, SKAP1, SLAIN1, SLC22A7, SLC26A6, SNCA, SPIRE2, SPNS3, SRMS, SRRM3, SSC4D, SSTR3, ST18, STMN3, SYT10, SYT4, TAGLN3, TFPI2, TIE1, TLR4, TMED8, TMEM8B, TNFRSF1B, TNNT3, TRAPPC3L, TRPM2, TRPM8, TRPV3, TSPAN1, TTN, UNC5B, USH1G, VSX1, VWA3B, WDFY4, WFIKKN2, XRRA1, ZAP70, ZNF536

Column: elife-28415-fig2-data1.xlsx-13_Trailer_v_15_Trailer_DE_up-Name
Genes (92): ADAMTSL3, ADARB2, ADGRD2, ADORA2A, AKR1D1, ANGPTL4, ANXA13, ARMC3, C1QTNF12, C1S, CAPSL, CDH13, CDHR3, CFAP65, CHAT, CLBA1, CNGB1, COLEC11, CPA6, CUEDC1, CX3CL1, CYP17A1, DAW1, DNAH5, DOCK3, DRAXIN, DRD5, EGR1, EN1, FBXW4, FGF8, FYB2, GAD2, GHRH, GRM1, HAL, HOXA3, HOXD3, HSD17B2, IFITM3, IL13RA2, IRF1, KCNIP1, KIAA0040, LAMTOR1, LGALS2, LRFN2, LY86, MARVELD3, MGP, MSS51, MUC6, MYH7, NAALAD2, NEK10, NGEF, NIPAL1, NKX2-5, NOG, NR3C1, NYX, P2RY4, PAX1, PERM1, PIK3R6, PLEKHN1, PPDPFL, PROCA1, PSTPIP2, PTPN6, RANBP3L, REEP6, RFX4, RHOV, RIPPLY2, RIPPLY3, RNF213, SLC1A6, SLC30A10, SLC6A11, SPINK5, STAP1, SUSD3, TAL2, TFCP2L1, TGM2, TPBGL, TUBB6, UBXN11, UNC93A, VGLL2, XK

Column: elife-28415-fig2-data1.xlsx-15_Front_v_13_Leader_DE_dn_txt-Name
Genes (158): ACACB, ADAMTSL1, ADGRB2, ADGRD2, AGR3, ANKDD1B, ANOS1, AQP12A, AR, ATP7B, BAIAP2L2, BATF, BNC1, BPIFB3, BPIFB4, C1S, C2, CA10, CAPSL, CBLN4, CCDC170, CDH18, CDH7, CDHR3, CHRDL2, CHRNA1, CNGB1, CNTF, COL9A3, CRNN, CSMD3, CYSLTR1, DACT2, DAGLA, DRP2, ELF3, EOMES, ERP27, FGD4, FHAD1, FYB2, GAB3, GABRR3, GAL3ST1, GALNT15, GALNT17, GCNT4, GHRH, GPR157, GPR37L1, GREM2, GRIA3, GRID2, GRIN1, GRM1, GRM4, HAO1, HAPLN2, HEPACAM2, IFI30, IGFBP1, IGSF1, IGSF11, IGSF9, IL1RAPL1, IL20RA, ITGBL1, ITPK1, ITPR3, KCNK3, KIT, KLF2, KLF9, LMTK1, LMX1A, LRRN2, LTK, MATN1, MC1R, MC3R, MEP1B, MGAT5B, MID2, MKX, MMP17, MOB3C, MOV10L1, MOXD1, MUSK, MYRIP, NFASC, NIPAL4, NPBWR2, NR5A1, NRROS, NTRK1, OPRD1, OSR1, OTOR, PADI1, PARP9, PCSK1, PKDREJ, PKP1, PLEKHS1, PLP1, PNPLA2, PPP1R42, PPP2R2C, PRSS57, PSCA, PYROXD2, RBP4, REEP6, RGS1, RHO, RHOBTB3, RORB, RPRML, RSPO3, RTN4R, RUNDC3A, SACK1B, SBK3, SCGN, SDR42E2, SEC16B, SELP, SEMA6B, SLC12A1, SLC1A3, SLC6A1, SLC7A14, SLCO4A1, SMPD3, SOX10, SRCIN1, SRMS, SSC4D, STAC, STAP1, STK32C, SUSD3, SYT16, TAFA1, TEKT5, TENT5D, TFAP2B, TMC5, TRPM3, TRPV4, UMODL1, VSX2, WDR72, WSCD2, XRRA1, ZBBX, ZPLD1

Column: elife-28415-fig2-data1.xlsx-15_Front_v_13_Leader_DE_up_txt-Name
Genes (211): ABCA13, ABCA7, ABCC2, ABI3BP, ABLIM2, ACTA1, ACTC1, ACTG2, ADCY8, ADGRL4, AGMO, AGXT, AIFM3, AKAP14, AKAP6, AMPD1, ANGPT2, AQP8, ARHGAP22, ART4, ASB12, ASB15, ASB2, B3GALT5, BAMBI, BCL11A, BEST3, BLK, BMPER, C7, CALD1, CALN1, CAPN14, CARMIL2, CARMIL3, CASR, CASZ1, CCM2L, CCN4, CCNA1, CD109, CDCP2, CDH5, CIMAP3, CLCN1, COL21A1, COL6A2, COLQ, CORO2A, CPED1, CSRP2, CSRP3, CYP26A1, DDC, DHRS3, DLG2, DLL4, DLX6, DNAH1, DNAI7, DNAJC6, DPEP1, DPYS, DRD2, DSCAM, EN1, EPHA10, EVA1A, F13A1, F2RL2, FAM20A, FAS, FBLN5, FES, FGG, FGL1, FHL5, FILIP1L, FLT1, FMO3, GABRG3, GALNT9, GLDN, GP5, GPC3, GPR146, GRIN3A, GSC, GUCY2C, HAVCR1, HCN4, HHEX, HK3, HPSE, HSPB1, HSPB7, HSPB8, HTR2C, IGSF5, IL13RA2, KCNC2, KCNJ16, KLHDC7A, KLHL32, KLHL6, LIX1, LMOD2, LOXHD1, LRAT, LRRC56, LRTM2, MAB21L1, MAB21L4, MAP3K9, MARCO, MAT1A, ME1, MECOM, MSX1, MYBPC3, MYH14, MYL2, MYOM1, MYOM2, MYOM3, NEFM, NKX2-8, NMNAT3, NUAK2, NXNL1, OR5AS1, OTC, OTOA, OTOP1, PDGFB, PGPEP1, PHF19, PIEZO2, PIGG, PKIB, POU1F1, POU2F3, PPEF1, PPP1R9A, PTPRT, RAB38, RASD1, RASSF5, RBM24, RBM47, RBPMS2, RCAN2, RDH10, REM1, RNF19B, RNF212, RYR2, SCUBE2, SEMA5B, SH2D4A, SH3TC1, SIAH3, SLC46A1, SLC67A1, SLC6A11, SLC8A1, SMAD6, SMARCA4, SMPX, SMYD1, SNAP91, SPEF2, SPNS3, SPTBN5, SSPN, SSTR2, SYCP2, SYNPO2, TAGLN, TBX2, TBX20, TC2N, TECRL, TINAGL1, TMEM196, TMEM82, TMPRSS11D, TMPRSS4, TNNC1, TNNI2, TNNT2, TRIM55, TRPM6, TRPM8, TSHZ2, TTLL2, TTN, UNC45B, UNC93A, UPB1, UTS2R, VIT, VWA3B, VWF, WAC, WDR31, WNT5A, XIRP1, XK, ZAP70, ZNF488

Column: elife-28415-fig2-data1.xlsx-15_Front_v_13_Trailer_DE_dn_txt-Name
Genes (245): ABCA12, ACACB, ACAN, ACOT12, ADAMTS2, ADAMTSL1, ADGRB1, ADGRD2, AFF3, AGR3, AK9, ALOX5AP, AMIGO3, AMZ1, ANKRD22, ANOS1, ANXA13, AQP5, AR, ARRDC4, ASB11, ASS1, ASTN1, BMP3, BPIFB3, BRICD5, C1S, C3orf52, CABP7, CALB1, CAPS2, CAPSL, CBLN4, CCDC170, CDH10, CDH7, CDHR2, CDHR3, CDR2L, CFAP65, CFAP70, CHRNA10, CLCA2, CLEC19A, CNGB1, CNTN6, COL9A1, COL9A3, CPA6, CRACDL, CRHR1, CRNN, CRYAB, CRYGN, CYSLTR1, DACT2, DBX1, DGKI, DMBX1, DMRT3, DNASE2, DOCK3, DOCK8, DRAXIN, DRP2, DTX4, EDNRB, ELF3, EPHA4, ERP27, EYA4, FGD4, FOXG1, FYB2, GAB3, GABRB3, GABRE, GAL3ST1, GALNT17, GALNT6, GAP43, GCNT4, GDF10, GFRA2, GPR157, GPR37L1, GPR6, GRB14, GREM2, GRID2, GRM1, GRM3, GRM4, HAO1, HBG1, HNMT, HS3ST6, HYDIN, IGFALS, IGSF11, IGSF9, IL20RA, IQSEC3, ISM1, ITGBL1, ITPK1, ITPR3, KCNK3, KCNQ4, KIAA1755, KIFBP, KIT, KLF9, KLHL1, LAMA3, LAMP3, LIPI, LMX1A, LRRN2, LTK, MAMDC2, MAP3K15, MAPK10, MAPK8IP1, MARVELD3, MATN1, MDGA1, MGAT5B, MGST2, MID2, MLC1, MMP17, MOV10L1, MOXD1, MPEG1, MPZ, MSLN, MUC13, MYH7, MYO1H, MYO7A, MYRIP, NCF4, NEB, NEURL2, NEUROD1, NFASC, NHLH1, NIPAL1, NIPAL4, NPFFR2, NR5A2, NRXN3, NTN1, NTN3, OTOL1, OTOR, P2RY4, PADI1, PAQR7, PARP9, PAX3, PCSK1, PLEKHS1, PLP1, POLR3G, PPP2R2C, PRDM12, PRSS56, PSCA, PTPN22, PTPN6, PTPRQ, RAI1, RANBP3L, RASGEF1C, RAX2, RBP4, REDIC1, REEP6, RGR, RGS8, RHBDL3, RNF213, RORB, RPRML, RSAD2, RSPO3, RTN4R, RUNDC3A, SACK1B, SAMD10, SCARF1, SELP, SEMA6B, SEZ6L, SGIP1, SHC4, SHOC1, SLC12A1, SLC12A3, SLC16A2, SLC16A8, SLC1A3, SLC22A16, SLC24A2, SLC27A6, SLC5A11, SLC6A1, SLC6A5, SLC7A14, SLCO4A1, SMPD3, SOX10, SPECC1, ST8SIA1, STAC, STAP1, STK32C, STMN2, SUSD3, SYNDIG1, SYNDIG1L, SYT16, TAFA5, TAGLN3, TAL2, TEKT2, TM6SF2, TMC5, TMEFF2, TMEM132B, TNFSF8, TRHR, TRPC7, TRPM3, TRPV1, TRPV4, UNC80, VSX2, WDR72, WNT7B, WSCD2, ZBBX, ZIC1
